Paper: PMC9528665
Source: Rummagene, which extracts columns of genes from supplementary tables. Genes are given as human symbols even where the study used another organism, and not in the table's order.

Column: jitc-2022-004790supp002.xlsx-Supplementary_Table_3-Supplementary_Table_3_The_human_homologous_peptides_of_TTL
Genes (25): CEP57, COL19A1, DLG3, DNAH11, KCNB1, LGR6, LRRK2, MED19, MED22, PKD2L1, PLEC, PLXNC1, PPP1R9A, PTPRA, SPATA13, SPP1, SYCP1, TLN1, TNFSF11, TTC17, TUSC3, UGGT1, WDR19, ZFHX3, ZNF804A

Column: jitc-2022-004790supp002.xlsx-Supplementary_Table_4-Supplementary_Table_4_The_human_homologous_peptides_of_IVC
Genes (11): ABHD14B, CHRD, GOT1L1, KIF1A, MCHR1, MINAR1, MYCBP2, PHF21B, PSMD14, SSTR2, WFDC3
